Gene lists read by software from the paper's tables and supplementary files (Rummagene). Names were converted to human gene symbols, whatever the organism studied; row order is not kept.

Genes (2181): A2ML1, A4GALT, A4GNT, AAAS, AAMDC, AARS2, AARSD1, AASDH, ABAT, ABCA10, ABCA13, ABCA2, ABCA3, ABCA7, ABCC11, ABCC4, ABCC5, ABCC6, ABCD4, ABHD1, ABHD10, ABHD11, ABHD14A, ABHD17A, ABRA, ABTB3, ACACA, ACACB, ACAD9, ACADS, ACAN, ACAT2, ACIN1, ACO2, ACOT4, ACP2, ACP4, ACSF3, ACSL1, ACSS1, ACTL7B, ACTL8, ACTMAP, ACTRT2, ACVR1, ADA2, ADAM11, ADAM21, ADAM32, ADAMTS10, ADAMTS13, ADAMTS15, ADAMTS2, ADAMTS7, ADARB1, ADCK2, ADCK5, ADCY10, ADCY7, ADCY9, ADGB, ADGRA1, ADGRB1, ADGRB2, ADGRD1, ADGRE1, ADGRE3, ADGRF3, ADGRG1, ADGRG4, ADGRG5, ADGRV1, ADNP2, ADRB2, AEN, AFP, AGFG2, AGMAT, AGPAT5, AGT, AGXT, AHDC1, AHNAK2, AHSG, AIFM2, AIP, AJAP1, AJUBA, AKAP12, AKAP13, AKAP6, AKNA, AKR1C8, ALDH16A1, ALDH3A1, ALDH3B2, ALDH4A1, ALMS1, ALOX15B, ALPK2, ALPK3, ALPL, ALPP, ALS2CL, AMACR, AMH, AMZ1, ANAPC2, ANK1, ANK2, ANKK1, ANKLE2, ANKMY1, ANKRD18B, ANKRD24, ANKRD27, ANKRD33, ANKRD35, ANKRD52, ANKRD53, ANKRD6, ANKS1B, ANKS3, ANLN, ANO1, ANO7, ANXA9, APBB3, APCDD1, APIP, APOBEC1, APOBEC3H, APOBR, APOC3, APOL1, APOL5, AQP11, AQP7, ARAP3, ARFGAP2, ARFGEF3, ARFRP1, ARHGAP17, ARHGAP23, ARHGAP24, ARHGAP25, ARHGAP26, ARHGAP39, ARHGAP45, ARHGEF10, ARHGEF11, ARHGEF15, ARHGEF16, ARHGEF19, ARHGEF26, ARHGEF3, ARHGEF37, ARID3A, ARID3B, ARL10, ARL16, ARL5C, ARMC5, ARPC1B, ARPC2, ARSD, ARSF, ARSH, ARSL, ART5, ASB2, ASB6, ASNSD1, ASTL, ASTN1, ATF5, ATF7IP, ATF7IP2, ATG2A, ATG2B, ATMIN, ATOH1, ATOSB, ATP12A, ATP13A2, ATP1A4, ATP2A3, ATP2B1, ATP2B2, ATP2B3, ATP2C2, ATP6V0A2, ATP6V0A4, ATP7B, ATP8B2, ATXN1L, AXIN1, AXL, AZU1, B3GLCT, B3GNT4, B4GALNT2, B4GALNT4, B4GALT2, B4GALT3, BABAM1, BAG3, BAK1, BANP, BBS2, BBS4, BCAM, BCKDHA, BCL11A, BCL2, BCL2A1, BCL2L13, BCL2L15, BCOR, BCR, BDP1, BEGAIN, BEST1, BGN, BIRC5, BIRC7, BLK, BPI, BPIFB4, BRDT, BSG, BSN, BST2, BTBD8, BTN1A1, BUB1B, C10orf67, C10orf71, C11orf42, C11orf68, C12orf43, C19orf53, C19orf73, C1orf159, C1orf174, C20orf96, C21orf58, C3, C3orf18, C4orf33, C4orf50, C5AR1, C5orf22, C5orf47, C6orf141, C8G, C8orf48, C9orf50, CA14, CA6, CABLES2, CACNA1A, CACNA1B, CACNA1D, CACNA1G, CACNA1H, CACNA1I, CACNA1S, CACNB3, CADM3, CALCA, CALML5, CAMTA1, CAND2, CAPN10, CAPN14, CAPN15, CARD10, CARD9, CARS2, CASKIN2, CASP10, CASP9, CASQ2, CASZ1, CATIP, CATSPER1, CBFA2T2, CBR3, CCDC102A, CCDC107, CCDC110, CCDC116, CCDC136, CCDC137, CCDC154, CCDC17, CCDC170, CCDC171, CCDC18, CCDC183, CCDC30, CCDC40, CCDC51, CCDC57, CCDC6, CCDC61, CCDC66, CCDC86, CCDC88B, CCDC88C, CCDC9, CCKAR, CCM2, CCN5, CCNT2, CCP110, CCT5, CCT8L2, CD151, CD2, CD276, CD300E, CD300LG, CD33, CD4, CD6, CD8B, CD93, CDC123, CDC27, CDCP1, CDCP2, CDH15, CDH3, CDH6, CDHR1, CDHR2, CDHR4, CDHR5, CDK12, CDK13, CDK5RAP1, CDT1, CEACAM18, CELA3A, CELF4, CELSR1, CELSR2, CEMIP, CENPF, CEP126, CEP164, CEP170B, CEP250, CEP295, CEP350, CEP55, CEP85, CEP97, CERCAM, CERS3, CERS5, CFAP46, CFAP69, CFHR3, CFHR5, CFTR, CGNL1, CHAC1, CHAF1A, CHCHD10, CHD1, CHGA, CHGB, CHID1, CHPF, CHRNE, CIDEA, CIITA, CILP2, CIMIP2C, CIMIP6, CINP, CITED1, CKAP2, CLCN7, CLDN24, CLEC10A, CLEC1A, CLEC3B, CLEC4A, CLIP1, CLMP, CLPTM1, CMKLR2, CNNM1, CNNM2, CNOT6, CNPPD1, CNR2, CNTLN, CNTRL, CNTROB, COASY, COL15A1, COL17A1, COL18A1, COL20A1, COL24A1, COL26A1, COL27A1, COL2A1, COL4A2, COL5A3, COL6A3, COL6A5, COLEC12, COMMD5, COPS7A, CORT, CPAMD8, CPEB3, CPNE5, CPOX, CPPED1, CPSF4, CPSF7, CPXCR1, CPXM2, CR2, CRABP1, CRACD, CRB2, CRISPLD2, CRNKL1, CROCC, CRTAM, CRY2, CRYBB3, CRYGB, CRYGD, CSF1, CSF3, CSPG4, CSRNP1, CST2, CSTPP1, CTBP2, CTC1, CTDSP1, CTSB, CTSF, CTSH, CTU2, CUEDC1, CUX1, CUX2, CWH43, CXCL16, CXorf58, CYBRD1, CYFIP1, CYP11B2, CYP20A1, CYP2A6, CYP2D6, CYP2D7, CYP2J2, CYSLTR1, DAAM1, DAW1, DBI, DCANP1, DCHS2, DCPS, DDB2, DDI1, DDX51, DDX56, DDX60L, DEF6, DENND1A, DENND1C, DENND2A, DENND2B, DENND4C, DEPDC5, DEPTOR, DEUP1, DFFB, DGCR6, DGCR6L, DGKA, DGKE, DGLUCY, DHCR7, DHDH, DHX37, DHX57, DIDO1, DIP2C, DISP3, DKC1, DKK1, DLC1, DLG5, DLK1, DLX2, DMAC2, DMGDH, DMKN, DMRTB1, DMXL2, DNAAF2, DNAAF4, DNAAF5, DNAH11, DNAH12, DNAH14, DNAH17, DNAH3, DNAI2, DNAI7, DNAJA1, DNAJB5, DNAJC11, DNAJC30, DNAJC6, DNHD1, DNM1, DNMT1, DOC2B, DOCK1, DOCK5, DOCK6, DOK7, DOP1B, DPYSL4, DRAXIN, DRC2, DRC7, DRD3, DSEL, DSG4, DSP, DSPP, DST, DTL, DTX3L, DTX4, DUS1L, DUSP5, DYNC2H1, DYNC2I1, DYNC2I2, EBF2, EBLN2, ECE2, ECHDC3, EDA2R, EDAR, EDDM3A, EDN1, EEF1D, EFCAB13, EFCC1, EFEMP2, EFR3B, EFS, EHBP1L1, EHD1, EHD2, EIF1AX, EIF3G, ELAPOR1, ELF3, ELOA, EMILIN2, EN2, ENOSF1, ENPP3, ENPP7, ENTR1, ENTREP2, EP400, EPB41L1, EPB41L4B, EPCAM, EPHA1, EPHA2, EPN2, EPN3, EPPK1, EPS8L1, EPX, ERCC5, ERI2, ERN1, ESPL1, ESYT2, ETAA1, ETFB, ETV7, EVC, EVPL, EXD1, EXD3, EXO1, EXOC3, EXOC3L1, EXOC4, EXOSC2, F10, F2, F2RL1, FA2H, FAAP100, FAH, FAM131C, FAM13B, FAM151A, FAM161B, FAM167A, FAM170B, FAM171B, FAM180B, FAM181A, FAM186B, FAM187B, FAM193B, FAM20A, FANCI, FARP2, FASN, FASTKD5, FAT2, FAT3, FAT4, FBLIM1, FBLN2, FBN3, FBRSL1, FBXO16, FBXO25, FBXO44, FCAR, FCGBP, FCHO1, FCHSD1, FCMR, FCRLA, FDX2, FERMT1, FES, FETUB, FFAR1, FGF18, FGF21, FGFBP2, FGFR3, FHAD1, FHOD3, FIRRM, FKTN, FLRT1, FLT4, FMN2, FN3K, FNDC1, FNDC11, FOXA1, FOXB1, FOXD4, FOXM1, FOXRED2, FREM2, FREM3, FRMD1, FRMD6, FRRS1, FRS2, FSCB, FSIP2, FSTL4, FUT3, FUT7, FZD5, GAA, GABRD, GAK, GAL3ST3, GALNT17, GALNT8, GALNT9, GALR1, GAREM2, GARIN1A, GARIN4, GARIN5B, GASK1A, GATA2, GATA5, GATD1, GATD3, GBF1, GDF15, GDPD5, GEMIN4, GEMIN5, GFER, GGA2, GGCT, GHSR, GIGYF1, GIMAP2, GIMAP6, GIPR, GJA3, GJA4, GJB7, GLB1, GLB1L3, GLI1, GLI2, GLI3, GLIS1, GLIS2, GLRA2, GLTPD2, GLYR1, GMEB2, GMPPA, GNG11, GNG8, GNLY, GOLGA5, GOT2, GP1BA, GP6, GPATCH1, GPATCH2L, GPC1, GPER1, GPLD1, GPR101, GPR108, GPR142, GPR149, GPR153, GPR162, GPR19, GPR37, GPS1, GPSM1, GREB1, GRIK4, GRIN3B, GRK4, GRM3, GRM6, GRM7, GRWD1, GSAP, GSDMA, GSE1, GSTZ1, GSX2, GTF2IRD1, GTPBP3, GUCA1B, GUCY1A1, GUK1, GYG2, GZMA, H6PD, HABP2, HACL2, HAGH, HAP1, HAPLN3, HAS3, HASPIN, HCFC1, HCN4, HDAC10, HECA, HECW1, HEG1, HELB, HEMK2, HEXA, HHAT, HHATL, HHIPL2, HIBCH, HIF3A, HINFP, HIP1R, HIVEP3, HK1, HLA-DQB1, HMBS, HMGCL, HMMR, HNRNPF, HNRNPM, HOXA7, HOXA9, HOXB3, HOXC10, HPCAL4, HPS1, HRH1, HS3ST1, HS3ST6, HSBP1L1, HSP90AB1, HSPB7, HSPG2, HTR1A, HTT, HYKK, IBSP, IBTK, ICAM1, ICAM3, ICE1, IDI2, IFIT2, IFNK, IFNL2, IFT74, IGDCC4, IGFBP2, IGFN1, IGSF10, IGSF5, IHO1, IKBKE, IL10RA, IL16, IL17RE, IL1RN, IL33R, IL4R, INCENP, INMT, INPP5A, INPP5E, INPP5J, INSL4, INTS1, INTS11, INTS6L, INVS, IPO13, IPO7, IQCN, IQGAP2, IQGAP3, IQSEC1, IRAG1, IRAK2, IRF2BP1, IRF7, IRX1, ISG15, ISG20, ISL2, ISM2, ITGA11, ITGA4, ITGA9, ITGAX, ITGB2, ITIH5, ITPR3, ITPRID1, IYD, IZUMO2, JADE2, JAG1, JMJD7-PLA2G4B, JSRP1, KANK4, KATNAL2, KATNB1, KATNIP, KCNE4, KCNF1, KCNG4, KCNH3, KCNJ12, KCNK6, KCNN3, KCNV2, KCTD20, KDM2B, KDM4C, KDM4E, KDM5B, KEAP1, KHDC3L, KHK, KIAA0586, KIAA1217, KIAA1328, KIAA1586, KIAA1614, KIAA1671, KIAA1755, KIF17, KIF19, KIF1A, KIF22, KIF25, KIF2B, KIF2C, KIF7, KIFBP, KIFC3, KIRREL3, KLF17, KLHL17, KLHL25, KLHL30, KLHL40, KLHL7, KLK10, KLK14, KLK4, KNDC1, KNL1, KRABD3, KREMEN1, KRI1, KRT12, KRT2, KRT32, KRT35, KRT36, KRT37, KRT5, KRT71, KRT83, KRT84, KRTAP1-4, KRTAP5-10, KRTAP5-4, KRTAP9-1, KSR1, KSR2, KXD1, KY, L1TD1, L3MBTL3, LAD1, LAMA2, LAMA3, LAMA5, LAMB2, LAMB3, LAMC3, LAMP5, LAMTOR5, LARGE1, LARP6, LASP1, LATS2, LBX2, LCN12, LCN8, LDLR, LDLRAP1, LEPROTL1, LGALS3, LGI4, LGMN, LGR6, LHB, LIAT1, LIG1, LILRA4, LILRB3, LIMK2, LINS1, LITAF, LMBR1, LMNA, LMNTD2, LMO2, LMO7, LMTK1, LMTK2, LMX1B, LONP1, LPAR2, LRFN2, LRP1, LRP2, LRP5, LRP8, LRPAP1, LRR1, LRRC27, LRRC41, LRRC56, LRRC8E, LRRIQ4, LRRK1, LRRN1, LRRN4, LRTM3, LSG1, LSM3, LSP1, LSR, LTBP4, LTF, LTK, LXN, LY9, LY96, LYNX1, LYPD2, LYPD5, MAB21L4, MACF1, MAD2L1BP, MADCAM1, MAF1, MAG, MAGEA10, MAGEA11, MAGEA4, MAGEC3, MAGEF1, MAGIX, MAMDC4, MAML1, MAML3, MAMLD1, MAN1A1, MAN2B2, MAP10, MAP1B, MAP1LC3B2, MAP2K2, MAP3K11, MAP3K19, MAP3K4, MAP3K6, MAPK11, MAPK15, MAPK8IP3, MAPKBP1, MARCHF2, MARCHF4, MARCHF7, MARVELD3, MAT1A, MATCAP1, MBD3L1, MBL2, MBOAT1, MBTPS1, MC1R, MCC, MCM3AP, MCM7, MCMBP, MCOLN2, MDGA1, MDN1, MED12, MED9, MEFV, MEGF11, MEGF6, MELK, MEN1, MEP1A, MEPCE, METTL22, METTL2A, METTL4, MFHAS1, MFSD6L, MGA, MGAM, MGAT1, MGME1, MIA2, MIA3, MICAL2, MIDEAS, MINDY1, MINK1, MLC1, MLKL, MLST8, MMP14, MMP19, MMP25, MMP27, MMS19, MOB3C, MOCOS, MOCS3, MON1A, MPHOSPH10, MPHOSPH8, MPP2, MPP3, MPPE1, MPPED1, MPRIP, MRC2, MRGPRE, MRGPRX2, MRM3, MROH6, MRPL23, MRPL28, MRPL9, MRPS9, MS4A15, MS4A6A, MSANTD3, MSGN1, MST1, MST1R, MT4, MTCL1, MTG2, MTHFD1, MTMR11, MTMR4, MTNAP1, MTOR, MTRF1L, MTRR, MUC16, MUC2, MUC20, MUC4, MUC5B, MVD, MYBL2, MYH13, MYH14, MYH3, MYH7, MYH7B, MYH9, MYLK2, MYMK, MYO16, MYO18A, MYO18B, MYO1C, MYO9B, MYOM2, MYOM3, MYOZ3, MYPN, MYRF, MYT1L, N4BP3, NAA38, NAA60, NACAD, NAGPA, NAPRT, NARF, NAT2, NAV2, NAV3, NAXE, NBEAL2, NCAN, NCAPD2, NCOR2, NCR1, NDC80, NEB, NECAB3, NECTIN1, NEFM, NEO1, NEUROG2, NFATC1, NFKB2, NHERF4, NIBAN1, NIBAN2, NID2, NIPBL, NISCH, NKAIN4, NKTR, NLGN2, NLRC5, NLRP12, NLRP13, NLRP2, NLRP3, NLRP4, NLRP5, NLRP6, NLRP7, NLRP8, NLRP9, NLRX1, NMT1, NOA1, NOC2L, NOD1, NOD2, NODAL, NOLC1, NOP14, NOP53, NOP56, NOS2, NPAS1, NPC1, NPHS1, NPHS2, NPTX1, NPY, NQO2, NR1H3, NR1I2, NRCAM, NRK, NSD1, NSUN4, NTMT2, NTRK2, NUAK2, NUB1, NUBP2, NUDCD3, NUDT16, NUMA1, NUP153, NUP155, NUP160, NUP210, NUP214, NUP43, NWD1, NYAP1, OAS1, OAS3, OASL, OBSCN, OBSL1, OCA2, ODF1, ODF4, OGDH, OGFOD2, OLFM1, OPN4, OPRK1, OPTN, OR10A6, OR10AG1, OR10G3, OR10S1, OR10X1, OR11L1, OR13G1, OR1C1, OR1I1, OR1L8, OR1N1, OR1N2, OR2B11, OR2C1, OR2D2, OR2K2, OR2S2, OR2Y1, OR4C11, OR4C16, OR4K1, OR4K2, OR4X1, OR51B2, OR51B5, OR51F1, OR51I1, OR51Q1, OR51V1, OR52B4, OR52E2, OR52R1, OR56A4, OR5AS1, OR5B17, OR5B2, OR5B3, OR5F1, OR5H14, OR5I1, OR5M10, OR5M3, OR5T1, OR5T2, OR6C70, OR6K6, OR6N1, OR6P1, OR6S1, OR7A17, OR7G1, OR7G3, OR8B4, OR8D1, OR8U3, ORAI1, OSBPL11, OSCAR, OTOGL, OTOP1, OTOP3, OTUD6B, OVGP1, OXER1, P2RX2, PADI4, PAG1, PAIP2B, PALM2AKAP2, PALMD, PAPLN, PAQR6, PARP10, PARP4, PARVG, PASD1, PASK, PATZ1, PAX2, PAX9, PAXIP1, PBXIP1, PCARE, PCDH1, PCDH12, PCDHAC1, PCDHAC2, PCDHB16, PCDHB4, PCDHB5, PCDHB6, PCDHB8, PCDHGB4, PCDHGC3, PCDHGC4, PCK2, PCNT, PCNX1, PCNX3, PCSK6, PCSK7, PCSK9, PCTP, PDE2A, PDE6A, PDE6C, PDHA1, PDIA2, PDK2, PDLIM2, PDLIM4, PDLIM7, PDZD2, PDZRN4, PEAR1, PELO, PER1, PEX10, PEX11G, PFAS, PGAM5, PGBD3, PGLS, PGLYRP2, PGM5, PHACTR4, PHC1, PHETA2, PHF19, PHRF1, PHTF2, PHYHIP, PI4KB, PIDD1, PIEZO1, PIEZO2, PIGC, PIGF, PIGZ, PIH1D1, PIK3R2, PIKFYVE, PILRB, PIM1, PIM3, PIP4K2B, PITPNM1, PKD1L2, PKN3, PKNOX1, PLA2G4A, PLA2G4D, PLAGL1, PLAT, PLCB3, PLEC, PLEKHG1, PLEKHG2, PLEKHG6, PLEKHH1, PLEKHH2, PLIN1, PLIN3, PLIN4, PLK2, PLOD2, PLPP4, PLSCR3, PLXNA1, PLXNB1, PLXNB2, PLXNB3, PLXNC1, PLXND1, PML, PNLIPRP3, PNMA8A, PNPLA2, PNPLA7, POLD1, POLE, POLH, POLQ, POLR2E, POLR3B, POLRMT, POR, PPAN-P2RY11, PPFIA3, PPFIA4, PPM1M, PPP1R14B, PPP1R21, PPP1R26, PPP1R3A, PPP1R3G, PPRC1, PRAME, PRELP, PRF1, PRG2, PRICKLE2, PRICKLE4, PRIMA1, PRKAR1B, PRKCB, PRKCG, PRMT2, PRMT2IP, PRMT7, PRNP, PROC, PRODH, PROKR2, PROZ, PRPF8, PRR5L, PRRC2B, PRRG2, PRRT2, PRSS38, PRSS57, PRUNE2, PRX, PSAPL1, PSCA, PSEN2, PSMA4, PSMD13, PSMD5, PSMD8, PSPH, PTCH2, PTDSS2, PTGDR2, PTK2B, PTPN12, PTPN23, PTPN5, PTPRF, PTPRN2, PTPRS, PTPRU, PTX4, PVRIG, PXDNL, PXYLP1, PYROXD1, PYY, QSOX1, R3HCC1, RAB11FIP3, RAB38, RAB3IL1, RABEP1, RABL6, RAD21L1, RAI1, RAPGEF1, RAPGEF3, RASA3, RASGRF2, RASGRP2, RASL12, RASSF7, RAVER1, RBBP6, RBM15, RBM19, RBM20, RBM27, RBMS2, RBMXL2, RBMXL3, RCBTB1, RECK, REM1, RERE, RESF1, REST, RET, RFPL4B, RFWD3, RFX5, RFX8, RGL3, RGMA, RGS3, RHBDF2, RHO, RHOD, RHOT2, RHPN2, RIBC1, RIBC2, RILPL1, RIN3, RIPK4, RIPOR3, RIT1, RMI1, RNF123, RNF213, RNH1, ROR1, ROR2, RP1L1, RPAP1, RPGRIP1, RPH3AL, RPP38, RPS16, RPS2, RPS20, RPS26, RPS4X, RPS5, RPS6, RPS6KA1, RPS6KA2, RPS6KC1, RPTOR, RRAS, RRBP1, RREB1, RRM1, RRP12, RRP7A, RSAD1, RSF1, RTL1, RTL4, RTL5, RTP1, RTP2, RTP4, RTP5, RUBCN, RUFY4, RYR3, SACS, SALL2, SALL4, SAMD15, SARDH, SARM1, SART1, SAXO4, SAXO5, SBK2, SBNO2, SBSPON, SCAI, SCAP, SCARF1, SCN5A, SCNN1B, SCNN1G, SCRIB, SCRN2, SCUBE1, SCUBE2, SDCCAG8, SDHA, SDK1, SDK2, SDR39U1, SEC14L5, SEC14L6, SEC16A, SEMA4B, SEMA6C, SEMA7A, SENP5, SERPINA7, SERPINB2, SERPINB7, SERPINB8, SERPINF1, SERPING1, SERTAD3, SETD1B, SETDB2, SF3B2, SFI1, SFRP2, SFTPC, SFXN4, SGCZ, SGO2, SH2B1, SH2D3C, SH2D7, SH3BP2, SH3BP4, SH3RF2, SH3TC1, SH3TC2, SHD, SHISAL1, SHMT1, SHROOM3, SHROOM4, SIGIRR, SIGLEC11, SIGLEC16, SIM2, SIRAL2, SIX6, SKIL, SLC12A5, SLC12A8, SLC13A3, SLC13A4, SLC15A3, SLC16A13, SLC17A9, SLC19A1, SLC1A7, SLC22A12, SLC22A16, SLC22A7, SLC24A4, SLC25A10, SLC25A19, SLC26A1, SLC27A2, SLC27A4, SLC28A1, SLC2A1, SLC2A14, SLC2A4, SLC2A4RG, SLC2A8, SLC35C1, SLC35G2, SLC35G6, SLC38A2, SLC38A8, SLC39A12, SLC39A13, SLC41A3, SLC45A4, SLC4A3, SLC52A3, SLC5A11, SLC7A10, SLC7A3, SLC9A4, SLCO1C1, SLCO2A1, SLCO2B1, SLCO4A1, SLF2, SLFN12L, SLFNL1, SLIT3, SLK, SLX9, SMARCA4, SMARCA5, SMARCAD1, SMC4, SMG6, SMG8, SMIM29, SMOX, SMR3B, SMTN, SMTNL1, SMTNL2, SMYD3, SMYD4, SNAI1, SNAI3, SNAP47, SNAPC4, SNED1, SNX19, SNX8, SOHLH1, SOX21, SP2, SPAG1, SPATA13, SPATA2, SPATA33, SPECC1, SPECC1L, SPEN, SPESP1, SPG7, SPHK2, SPMIP8, SPOCD1, SPOUT1, SPRYD4, SPTA1, SPTAN1, SPTB, SPTBN4, SPTBN5, SQSTM1, SRA1, SRARP, SRP72, SRPK1, SRRM2, SRRT, SRSF2, SSC5D, SSTR5, ST14, ST6GAL2, ST8SIA4, STAB1, STAB2, STAP2, STARD13, STK10, STK17A, STK31, STK33, STOML1, STOX2, STPG3, SULT2B1, SUMF1, SUN1, SUPT16H, SUPT5H, SUPT6H, SVEP1, SVIL, SWAP70, SYK, SYN2, SYNE1, SYNE2, SYNE3, SYNE4, SYNGR4, SYNJ2, SYNM, SYT15, SYT3, SYT8, SYTL1, SYTL3, TACC2, TACC3, TAF1B, TAF1C, TAF3, TAF4B, TAGLN, TAL1, TAMM41, TANC1, TAS1R2, TASL, TASOR, TASOR2, TBC1D1, TBC1D2, TBC1D25, TBCD, TBL2, TBX4, TBXA2R, TCAP, TCF20, TCF25, TECPR1, TECR, TECTA, TEDC1, TEF, TEKT3, TELO2, TENM2, TENT5D, TES, TESK1, TET1, TEX55, TFB1M, TFEB, TFIP11, TGFBRAP1, TGM5, TH, THAP4, THEMIS2, THRAP3, THSD7B, THTPA, THUMPD3, TIAM2, TIGD2, TIMELESS, TIRAP, TJAP1, TJP2, TJP3, TK1, TKFC, TLN2, TLR3, TLR8, TMA16, TMC3, TMC4, TMC6, TMC8, TMCC2, TMCO4, TMCO6, TMED10, TMED2, TMED4, TMEM132A, TMEM132C, TMEM132D, TMEM132E, TMEM143, TMEM177, TMEM184A, TMEM198, TMEM201, TMEM25, TMEM270, TMEM35B, TMEM38B, TMEM44, TMEM61, TMEM86B, TMEM91, TMIGD2, TMPRSS13, TMPRSS3, TMPRSS5, TMPRSS6, TMPRSS9, TMUB2, TNFAIP3, TNFRSF11A, TNFRSF17, TNFRSF19, TNFRSF1A, TNFRSF1B, TNFSF12, TNFSF14, TNIP2, TNK1, TNKS, TNN, TNRC18, TOB1, TOGARAM2, TOP1MT, TOP6BL, TOPORS, TOR2A, TOR3A, TP53, TP53BP1, TP73, TPCN2, TPD52L3, TPO, TPPP, TPSG1, TRAF7, TRAFD1, TRAK1, TRAP1, TRAPPC9, TRDN, TRH, TRIM2, TRIM22, TRIM3, TRIM34, TRIM51, TRIM56, TRIM66, TRIM69, TRIM72, TRIO, TRIOBP, TRIP10, TRIT1, TRMO, TRMT61A, TRNAU1AP, TRPC6, TRPV1, TRRAP, TSC2, TSEN15, TSKU, TSLIG3C, TSPAN11, TSPAN32, TSSC4, TTC3, TTC39A, TTF2, TTI2, TTLL1, TTLL3, TTLL4, TTLL8, TTLL9, TTYH2, TUBGCP3, TUBGCP6, TULP2, TULP4, TXNDC11, TXNDC15, TXNDC2, TXNRD2, TYK2, TYW2, UAP1L1, UBAP2, UBASH3A, UBQLN3, UBR4, UBR7, UBXN6, UCK1, UCMA, UCN3, UCP2, UFSP1, UHRF1, ULK1, ULK2, ULK4, UMODL1, UNC13A, UNC13D, UNKL, UPK3A, UPK3B, URB1, URGCP, USE1, USH1G, USHBP1, USO1, USP17L2, USP2, USP20, USP29, USP33, USP40, USP44, USP48, USP49, USP53, UVSSA, VAC14, VAV2, VCAN, VCF1, VEZT, VMA12, VNN1, VPS18, VPS50, VPS9D1, VTN, VWA3B, VWA5B1, VWF, WDFY4, WDR1, WDR13, WDR25, WDR36, WDR38, WDR43, WDR62, WDR73, WDR87, WDR91, WDR93, WFDC1, WHRN, WIPF1, WNK1, WNK2, WWC1, WWP2, XAF1, XIRP1, XIRP2, XRCC1, XRCC6, XYLT2, YEATS4, YIF1B, YWHAB, ZACN, ZAN, ZBED4, ZBTB38, ZBTB40, ZBTB42, ZBTB49, ZBTB5, ZBTB7B, ZC3H15, ZC3H3, ZC3HAV1, ZCCHC14, ZEB1, ZFAND5, ZFAT, ZFHX3, ZFP36L2, ZFP41, ZFP62, ZFP91, ZFPM1, ZFTRAF1, ZFYVE16, ZFYVE26, ZHX2, ZMYM1, ZMYM5, ZNF10, ZNF100, ZNF107, ZNF138, ZNF141, ZNF142, ZNF181, ZNF185, ZNF205, ZNF208, ZNF214, ZNF215, ZNF227, ZNF229, ZNF280A, ZNF292, ZNF302, ZNF319, ZNF324, ZNF358, ZNF382, ZNF384, ZNF407, ZNF41, ZNF423, ZNF429, ZNF454, ZNF469, ZNF480, ZNF497, ZNF500, ZNF530, ZNF534, ZNF536, ZNF543, ZNF554, ZNF567, ZNF568, ZNF57, ZNF574, ZNF579, ZNF598, ZNF606, ZNF607, ZNF623, ZNF639, ZNF646, ZNF667, ZNF668, ZNF671, ZNF681, ZNF687, ZNF695, ZNF7, ZNF701, ZNF71, ZNF714, ZNF716, ZNF737, ZNF74, ZNF774, ZNF777, ZNF778, ZNF804A, ZNF83, ZNF830, ZNF831, ZNF835, ZNF860, ZNF862, ZNF880, ZNHIT2, ZNRF4, ZP3, ZSCAN5C, ZXDC, ZZEF1
Column: pone.0101412.s007.xls-Lung-Unnamed_3
Caption: at a depth of 20 reads per SNV (all these SNVs are supplied in **file S1**)  Tables containing all tissue-specific SNVs from individual C.(XLS)  Click here for additional data file

Paper: PMC4077829 (part 8 of 15)
